Paper: PMC12743705
Gene lists read by software from the paper's tables and supplementary files (Rummagene). Names were converted to human gene symbols, whatever the organism studied; row order is not kept.

Column: 11912_2025_Article_1732.nxml-Table_1-Antigen
Genes (8): CCR2, CD14, CD33, CD36, CD86, CX3CR1, FCGR1A, TLR2
